Paper: PMC13684976
Source: Rummagene, which extracts columns of genes from supplementary tables. Genes are given as human symbols even where the study used another organism, and not in the table's order.

Column: v1.xml-Table_6-Gene
Genes (14): EGFR MMP9 JUN PTGS2 ESR1 IL1B STAT3 AKT1 CASP3 TP53 ALB BCL2 HIF1A IL6
